Paper: PMC12786532
Source: Rummagene, which extracts columns of genes from supplementary tables. Genes are given as human symbols even where the study used another organism, and not in the table's order.

Column: ijms-27-00543.nxml-Table_2-Gene
Genes (18): IRF5, TNXB, CSMD1, HLA-DQB1, GSDMB, BTNL2, HLA-DPB1, SH2B3, TAP2, HLA-DRA, CNTN5, ZMIZ1, TSBP1, CLEC16A, IL2RA, RBFOX1, BACH2, ERAP1

Column: ijms-27-00543.nxml-Table_3-Gene
Genes (8): SH2B3, GSDMB, HLA-DPB1, ERAP1, BTNL2, HLA-DRA, TNXB, HLA-DQB1
